Paper: PMC12614089
Gene lists read by software from the paper's tables and supplementary files (Rummagene). Names were converted to human gene symbols, whatever the organism studied; row order is not kept.

Column: ALZ-21-e70886-s002.xlsx-S5_ADSP_TWAS-Unnamed_6
Genes (83): SLA, ZNF107, GLCE, CASP3, GNL2, PTPRE, SAXO6, TAF8, RHOBTB2, TOP2B, SMYD2, LRCH1, RELL1, BNIP1, MRPS34, ICAM2, WWC1, ADK, TBX19, MUC20, WNT4, IGHMBP2, LMBRD1, TTLL11, NRCAM, ZDHHC5, HFE, PIF1, MYH2, FAAP20, CHST11, CDC42, EME2, INSIG2, THSD4, RNF183, JAKMIP3, NLRP9, CD274, IRAK1BP1, ARHGAP26, VDR, CCN4, REV3L, BARX2, ABI3BP, KCNH5, REX1BD, DHDDS, NUMBL, CDA, STMN4, ITPKC, PNLDC1, TOR1AIP1, SACK1A, MRPL21, RASD1, NME3, BPGM, KCNV2, MMAA, MED19, NUCLEOLIN, GLTP, NPRL3, FGFRL1, PRIMPOL, USP44, DRC4, PDHB, TAF4B, ZNF433, PALM3, CCNB1IP1, TIMP2, KRT24, SELENOH, IGFALS, COP1, COQ8B, HAPLN3, NQO2

Column: ALZ-21-e70886-s002.xlsx-S6_ADSP_PWAS-Unnamed_6
Genes (17): PROS1, MSR1, STARD5, HTRA1, PIGR, LZIC, CCT8, CILP2, GLCE, IL7R, MCL1, TPSAB1, SERPINE1, APP, IL36R, ST6GALNAC6, TNFRSF1A

Column: ALZ-21-e70886-s002.xlsx-S7_ADVP_Annotation-Unnamed_2
Genes (108): NECTIN2, TAF8, NME3, MED19, PDHB, TNFRSF1A, MYH2, SACK1A, HAPLN3, VDR, TOMM40, IL36R, CCN4, ZDHHC5, IRAK1BP1, REX1BD, BPGM, JAKMIP3, MUC20, LMBRD1, HFE, FAAP20, PALM3, USP44, MSR1, BARX2, GNL2, RUNX2, GLTP, TTLL11, ICAM2, TAF4B, SAXO6, WNT4, SUPT3H, FGFRL1, CASP3, IGHMBP2, MCL1, BNIP1, GLCE, APOC1, KCNV2, STMN4, NLRP9, CR1, LRCH1, PTPRE, PNLDC1, CDC42, THSD4, CD274, DHDDS, INSIG2, NUMBL, PLEKHB2, MRPL21, TOR1AIP1, SELENOH, RASD1, TBX19, TIMP2, NPRL3, PROS1, LZIC, CDA, MMAA, RHOBTB2, ITPKC, RELL1, CBLC, SMYD2, ZNF433, EME2, PIGR, ST6GALNAC6, STARD5, SLA, COP1, IGFALS, WWC1, COQ8B, DRC4, TPSAB1, MRPS34, TOP2B, CHST11, CCNB1IP1, PRIMPOL, IL7R, NQO2, ARHGAP26, HTRA1, CCT8, KCNH5, ADK, SERPINE1, REV3L, PIF1, NUCLEOLIN, ABI3BP, RNF183, APOE, KRT24, NRCAM, CILP2, APP, ZNF107
